Paper: PMC5564726
Source: Rummagene, which extracts columns of genes from supplementary tables. Genes are given as human symbols even where the study used another organism, and not in the table's order.

Column: oncotarget-08-48807-s002.docx-0-gene
Caption: materials and methods. Most probes were located in CGIs of gene body and promoter (**Supplementary Table 1**)
Genes (23): CARMIL2, CDH13, CLIP4, CRCT1, FAM78B, FOXF1, GATA4, GPR137B, H2BC26, HAS3, INS-IGF2, LMX1A, MIXL1, MT1E, NID1, PTGS2, RGS7, SLC30A10, SYT2, TDRD10, TRIM58, VWC2, WNT3A

Column: oncotarget-08-48807.nxml--symbol
Caption: the genes with significant CNAs. We got 72 most variant probes of 25 genes, **1**  The location of markers on genome and their dominant copy number status in most samplesLMX1APTGS2SLC30A10WNT3AHIST3H2BBSLC35F3NID1GPR137BACTN2RGS7PLD5TRIM58CLIP4GATA4TNFRSF10DTACC2INS-IGF2MT1LMT1ENDRG4CDH8RLTPRHAS3
Genes (22): ACTN2, CARMIL2, CDH8, CLIP4, GATA4, GPR137B, H2BC26, HAS3, INS-IGF2, LMX1A, MT1E, NDRG4, NID1, PLD5, PTGS2, RGS7, SLC30A10, SLC35F3, TACC2, TNFRSF10D, TRIM58, WNT3A
